Gene lists read by software from the paper's tables and supplementary files (Rummagene). Names were converted to human gene symbols, whatever the organism studied; row order is not kept.

Genes (31): AKAP13 ARAP1 ARAP2 ARHGAP12 ARHGAP15 ARHGAP23 ARHGAP24 ARHGAP25 ARHGAP26 ARHGDIG ARHGEF12 ARHGEF17 ARHGEF3 ARHGEF7 BCR CHN2 DLC1 FGD4 KALRN MCF2L RAP1GAP RAP1GAP2 RHOB RHOD RHOH SIPA1L1 STARD13 SYDE1 TRIO VAV2 VAV3
Column: Table_4.xlsx-Genes-Gene_5
Caption: of methylation in the groups with MUHO in relation to their respective controls ( **Supplementary Table 4**)  Click here for additional data file

Genes (22): BTLA CARD11 CAV1 CD3E CD86 EFNB1 EFNB2 FYN HLA-DPA1 HLA-DPB1 HLA-DQA1 HLA-DQB2 HLA-DRA HLA-DRB1 HLA-DRB5 ICOS LYN PAK3 PTPN6 SPN TNFSF13B TNFSF14
Column: Table_4.xlsx-Genes-Gene_6
Caption: of methylation in the groups with MUHO in relation to their respective controls ( **Supplementary Table 4**)  Click here for additional data file

Genes (39): APBB2 B4GALT1 CD44 COL14A1 COL18A1 COL4A1 COL4A2 COL5A2 COL6A3 COL9A1 CSGALNACT1 EGFLAM FN1 FOXF2 HAPLN1 HSPG2 ITGA2B ITGA4 ITGA6 ITGAL ITGB2 ITGB5 JAM2 KAZALD1 LAMA4 LAMB2 LAMB3 LAMC1 LAMC2 LOXL1 MFAP5 MYF5 NF1 NID1 PXDN SERPINE1 TGFBI TTR VCAN
Column: Table_4.xlsx-Genes-Gene_7
Caption: of methylation in the groups with MUHO in relation to their respective controls ( **Supplementary Table 4**)  Click here for additional data file

Genes (51): CADM1 CDH15 CDH17 CDH26 CDH3 CDH5 CDH9 CDHR5 CLSTN3 CRTAM DCHS1 DSG1 FAT1 FAT3 KIRREL3 NECTIN2 PCDH1 PCDHA1 PCDHA2 PCDHA3 PCDHA4 PCDHA5 PCDHA6 PCDHA7 PCDHA8 PCDHB1 PCDHB16 PCDHB4 PCDHB5 PCDHGA1 PCDHGA10 PCDHGA11 PCDHGA12 PCDHGA2 PCDHGA3 PCDHGA4 PCDHGA5 PCDHGA6 PCDHGA7 PCDHGA8 PCDHGA9 PCDHGB1 PCDHGB2 PCDHGB3 PCDHGB4 PCDHGB5 PCDHGB6 PCDHGB7 PCDHGC3 PCDHGC4 PCDHGC5
Column: Table_4.xlsx-Genes-Gene_8
Caption: of methylation in the groups with MUHO in relation to their respective controls ( **Supplementary Table 4**)  Click here for additional data file

Genes (22): ACVR2B ALX4 ARID5B BMPR1A CHD7 COL11A2 DHRS3 DLX5 EPHB2 EPHB3 FOXF2 GABRB3 MEF2C MSC MSX1 PRDM16 SKI SNAI2 TBX3 TGFB2 TGFBR3 WFIKKN2
Column: Table_4.xlsx-Genes-Gene_9
Caption: of methylation in the groups with MUHO in relation to their respective controls ( **Supplementary Table 4**)  Click here for additional data file

Genes (11): ARHGEF3 CHN2 FOXF2 GNAS HLA-DQA1 HLA-DRB1 PAK3 PLSCR3 RAPGEF1 S100A9 STARD13
Column: DataSheet_1.docx-2-Gene
Caption: last 10 years. The search strategies for the different databases are reported in the **Supplementary Table 1**  Click here for additional data file

Genes (9): DTX4 KCNJ13 PAMR1 PSMD5 SLC9A2 SUMO3 TBC1D4 TXNIP ZNF251
Column: DataSheet_1.docx-3-Gene
Caption: last 10 years. The search strategies for the different databases are reported in the **Supplementary Table 1**  Click here for additional data file

Genes (1572): AACS ABCA13 ABCC12 ABCF3 ABHD10 ABT1 ABTB3 ACAT2 ACOX3 ACP4 ACSBG1 ACSL1 ACTR2 ACVR2B ACY3 ADA ADAM19 ADAMTS12 ADAMTSL3 ADAMTSL5 ADAP1 ADAP2 ADARB2 ADCY3 ADCY5 ADCY6 ADCY7 ADCY9 ADGRG7 ADGRL4 ADH5 ADIPOQ ADORA2A AFF3 AGA AGAP3 AGBL1 AGMO AGPAT3 AGPAT4 AGPAT5 AGXT AHCYL1 AHRR AIM2 AKAP12 AKNAD1 AKR7L ALDH16A1 ALDH1A1 ALDH1A3 ALK ALOX12 ALOX5 ALOX5AP ALX4 AMBP AMBRA1 AMOTL2 ANGPTL5 ANKFY1 ANKMY1 ANKRD11 ANKRD22 ANKRD27 ANKRD33 ANKRD33B ANKRD37 ANKRD44 ANKS1A ANO8 ANPEP AOAH AP1G2 AP2A2 APBA1 APBB1IP APOBEC1 APOL1 AQP6 ARAP1 ARAP2 ARHGAP12 ARHGAP15 ARHGAP22 ARHGAP23 ARHGAP24 ARHGAP45 ARHGEF10 ARHGEF12 ARHGEF17 ARHGEF28 ARID3A ARID3B ARID5B ARMC1 ARMC2 ARMS2 ARPC2 ARSG ASAP1 ASCL2 ASIC2 ASPM ASXL2 ATAD3C ATG5 ATOH7 ATOH8 ATP10A ATP6V0A2 ATP8B4 ATXN2 AUH AVIL AVP AXL B2M B3GALT2 B4GALT1 B9D1 BAHCC1 BATF BBS5 BCAR3 BCAT1 BCL2 BCL9 BDH2 BDKRB2 BEND7 BHLHE40 BIN2 BIN3 BLMH BMAL2 BMERB1 BMPR1A BNIPL BOP1 BORCS5 BORCS6 BPI BRCA1 BRD3OS BRDT BRF1 BRIP1 BTBD18 BTBD19 BTBD3 BTNL2 BTNL3 BTNL9 C11orf52 C11orf91 C14orf119 C18orf21 C19orf47 C1QTNF8 C1QTNF9 C1orf174 C1orf21 C22orf23 C3AR1 C4orf33 C4orf51 C5orf47 C5orf58 CA4 CA6 CABCOCO1 CACHD1 CACNA1B CALCOCO2 CALHM4 CALM2 CAMTA1 CAPN13 CAPSL CAPZB CARD11 CARD14 CARS2 CATSPER4 CATSPERT CAV1 CAVIN1 CBL CCDC149 CCDC185 CCDC198 CCDC30 CCDC33 CCDC85C CCDC88C CCL16 CCL22 CCL24 CCL25 CCL28 CCN1 CCNT2 CCR1 CCR7 CD101 CD177 CD22 CD300LB CD320 CD36 CD3E CD40LG CD48 CD6 CDC42BPB CDC42EP5 CDCP2 CDH1 CDH15 CDH17 CDH26 CDH3 CDH5 CDH9 CDK12 CDK15 CDK5RAP3 CDKN2A CDO1 CEBPE CELA3B CEMIP2 CENPH CEP350 CEP41 CEP85 CERS6 CFAP20 CFAP45 CFAP46 CFAP53 CFAP74 CFD CFDP1 CFTR CGN CGREF1 CHCHD2 CHCT1 CHD7 CHFR CHL1 CHMP4B CHN2 CHRNA4 CHRNA6 CHST10 CHST11 CHST12 CHSY1 CIC CIPC CKAP2L CLDN11 CLDN15 CLEC10A CLEC12B CLEC16A CLEC1A CLEC3A CLEC4C CLIP4 CLMB CLOCK CLSTN2 CLTC CNGA1 CNNM4 CNOT12 CNOT7 CNOT8 CNR2 CNTN4 CNTNAP2 COL14A1 COL15A1 COL26A1 COL4A1 COL4A2 COL5A2 CORO2B CORT COX19 COX7A1 CPAP CPD CPEB1 CPEB3 CPOX CPQ CPT1B CPT2 CRABP1 CREB3L2 CRHBP CRIM1 CRISP2 CRISPLD1 CRLF3 CRTAM CRYGD CRYGN CSGALNACT2 CSNK1G1 CSRNP3 CST7 CTBP2 CTNNA1 CTRB1 CTSZ CTTNBP2NL CUBN CUL3 CUL4B CUL9 CUX2 CX3CL1 CXCL10 CXCL11 CXCL13 CXCL9 CXXC5 CXorf38 CYBRD1 CYGB CYP20A1 CYP27C1 CYP4F11 CYRIA CYSLTR2 CYSTM1 CYTIP DAAM2 DAB2IP DAGLA DAPK2 DAPP1 DCAF11 DCAF12 DCBLD1 DCC DCDC1 DCHS1 DCLRE1B DDAH2 DDB1 DDI2 DECR1 DEF6 DEF8 DEFA6 DEFB116 DEGS2 DENND1C DENND5A DENND5B DGKA DHRS3 DHRS4L2 DIP2C DIXDC1 DLC1 DLEU7 DLG2 DLGAP2 DLL1 DLX5 DNAH5 DNAI2 DNAI3 DNAJB6 DNALI1 DNASE1L2 DNASE2 DNM2 DOCK1 DOCK2 DOCK4 DOCK8 DOK2 DOP1B DPH1 DPP4 DPPA4 DPYSL3 DQX1 DRC10 DRC7 DSE DSG1 DST DTD1 DTX1 DTX4 E2F1 EBF1 EBF3 EBF4 EBPL EDEM1 EDNRB EEPD1 EFCAB8 EFEMP2 EFHB EFHC2 EFNA2 EFNB1 EFNB2 EFR3A EGFLAM EGLN1 EHBP1L1 EHD2 EHD4 EIF3G EIF5A2 EIPR1 ELANE ELK3 ELL2 ELMO1 ELOVL1 ELOVL5 ELP2 EMP1 EMX1 ENC1 ENPEP EP400 EPHB2 EPHB3 EPHB6 EPS15L1 EPS8 EPX ERC2 ERCC1 ERCC3 ERI3 ERICH1 ESPNL ESYT2 ETFRF1 ETS1 EVL EXD3 EXOC6B EXTL3 F2R FABP4 FAIM2 FAM107A FAM107B FAM117A FAM120C FAM124A FAM124B FAM162A FAM178B FAM219B FAM53A FAM53B FAM8A1 FANCG FAP FARP1 FARP2 FARS2 FASN FAT1 FAT3 FBLN7 FBXL14 FBXL16 FBXL17 FBXL18 FBXL5 FBXL7 FBXL8 FCER1G FCGBP FEN1 FFAR2 FGD4 FGD6 FGF14 FGF7 FGL2 FHAD1 FILIP1 FKBP9 FLRT2 FLT4 FMNL1 FMNL2 FMO2 FMOD FN3K FNBP1 FNDC3B FOXA2 FOXD2 FOXF2 FOXK1 FOXN3 FOXO1 FOXP1 FRK FRMD1 FRMD4A FRMD4B FRMD6 FUCA1 FUCA2 FYN GABRA1 GABRB1 GALNS GALNT2 GALNT6 GALNT9 GALNTL6 GALR1 GALR3 GAPT GATA4 GATAD2A GATB GBP4 GCC1 GCKR GCSAML GFOD1 GFPT2 GGA3 GGTLC1 GINS4 GJB3 GJC2 GLI2 GLIS1 GLOD5 GLUD1 GMCL2 GMDS GMEB2 GMPR GNA11 GNA12 GNA13 GNA15 GNAQ GNAS GNB1 GNG7 GNPDA2 GNS GOLGA3 GOLT1A GPATCH2L GPC6 GPR143 GPR25 GPR26 GPR62 GPR65 GPR68 GPR84 GPRC5A GPSM2 GPSM3 GPX2 GPX3 GRAMD2B GRAMD4 GRB10 GRID2 GRIP1 GRK5 GRM3 GRM4 GRM6 GSC GSDMD GSR GSTA3 GTF2H4 GUCY2D GYG1 GZMA H1-3 H2AC16 H4C5 HAPLN1 HAUS7 HBD HCAR1 HCN2 HDAC2 HDAC4 HDIP1 HEATR3 HEBP1 HECA HERC2 HGF HIVEP2 HLA-DMB HLA-DOB HLA-DPA1 HLA-DPB1 HLA-DQA1 HLA-DQB2 HLA-DRA HLA-DRB1 HLA-DRB5 HLA-E HMCN1 HMG20A HMGB1 HNF4A HOXA13 HOXA2 HOXA4 HOXA7 HOXB3 HOXB7 HOXD1 HOXD3 HOXD4 HOXD9 HPCA HPGDS HRH1 HS1BP3 HS2ST1 HS6ST3 HSCB HSF2BP HSF5 HSPA2 HSPA6 HSPG2 HTR5A HTRA1 HTRA3 HTT IARS2 ICOS IDO2 IER5 IFFO2 IFIT1B IFIT2 IFITM5 IFRD1 IFT140 IFT38 IGDCC4 IGF1R IGF2BP3 IGF2R IGFBP2 IGFLR1 IKZF1 IL10 IL12B IL12RB2 IL13RA1 IL17RA IL17REL IL18 IL2RA IL40 ILDR1 ILDR2 IMMP2L INPP5A INPP5B INPP5J INSL3 INTS3 INTU IPO9 IQSEC1 IRAG2 IRAK2 IRF8 IRS1 IRS4 IRX3 ISOC1 ITGA1 ITGA2B ITGA4 ITGA9 ITGB5 ITIH4 ITPKB ITPR3 ITPRID1 JAK1 JAK3 JAKMIP3 JAM2 JAML JARID2 JAZF1 JMY JPH3 KAZALD1 KBTBD11 KCNB2 KCNE1 KCNH8 KCNJ13 KCNN4 KCNQ1 KCP KCTD16 KCTD5 KDM1A KDM4B KIAA0040 KIF19 KIF5B KIRREL1 KLB KLF7 KLHL14 KLHL15 KLHL31 KLHL33 KLHL35 KLHL41 KLHL9 KLK11 KLKB1 KLRG1 KMO KMT2C KNDC1 KRT17 KRT23 KXD1 L3MBTL2 LAG3 LAMB2 LAMC1 LASP1 LCAT LCN2 LCP1 LCP2 LDLR LDLRAD3 LEP LFNG LGALS7 LGI4 LHFPL2 LHFPL6 LHX8 LIAT1 LILRB1 LILRB2 LINGO1 LIPN LMF1 LMNB2 LMO2 LMOD1 LMOD3 LMTK1 LMTK2 LNX1 LOX LOXHD1 LOXL1 LPAR2 LPAR4 LPCAT1 LPIN1 LRATD1 LRBA LRFN3 LRP4 LRRC1 LRRC25 LRRC37A3 LTA4H LTBP1 LTBP2 LYL1 LYPD3 LZTS2 MACROD2 MAGI2 MAML2 MAML3 MAP1LC3B2 MAP2K2 MAP3K14 MAP3K20 MAP3K5 MAP3K6 MAP3K7CL MAS1L MAST1 MATR3 MBOAT4 MCC MCF2L MCF2L2 MCPH1 MED15 MED16 MEDAG MEF2C MEF2D MEGF8 MET METRNL METTL16 MEX3A MFAP5 MFSD8 MGAT4C MIA2 MICA MICAL2 MICB MICU2 MIEF2 MINDY4 MIS18BP1 MITF MKKS MKX MMEL1 MMP1 MMP9 MOB3A MORN3 MOV10 MPEG1 MPL MPO MPP7 MRC2 MRGPRF MRGPRX2 MROH6 MRPL41 MRPL48 MRPL54 MRPL58 MRPS10 MRPS15 MRPS9 MRTFB MS4A10 MS4A4A MSC MSI2 MSX1 MT2A MTAP MTHFD1L MTHFD2 MTRFR MTSS1 MTURN MUC2 MUC20 MXRA8 MYADM MYADML2 MYC MYF5 MYLK4 MYO10 MYO18A MYO1D MYO1F MYO1G MYO5A MYOG MZT2B N4BP1 NAA25 NACC2 NANOG NAPG NAV1 NAV3 NAXE NCKAP1L NCLN NCS1 NDST1 NDST4 NDUFA3 NDUFAF7 NDUFB9 NDUFS2 NECAB2 NECTIN2 NEDD9 NEK7 NEMP2 NES NEU1 NEURL1B NFAT5 NFIB NFIX NFKBIZ NHERF1 NHSL1 NIBAN1 NID1 NID2 NINJ2 NLN NLRP12 NME6 NME7 NMNAT1 NMNAT2 NMT1 NNMT NOD2 NOTCH1 NOTCH2 NOTCH3 NR4A2 NRF1 NRIP2 NRN1 NRSN2 NSG2 NTHL1 NTN1 NUAK1 NUDT14 NUDT3 NUMA1 NUSAP1 NUTF2 NUTM2F NXN OBP2A ODAM OGG1 ORAI1 ORMDL3 OSBP OTULIN OTX1 OVCH1 OXR1 P2RX1 P2RX3 P2RX4 P2RX6 P2RY6 P4HTM PABPC3 PACC1 PADI1 PAK3 PAMR1 PARD3 PAX7 PBRM1 PBX1 PBXIP1 PCBD2 PCDH20 PCDHB1 PCDHB16 PCDHB4 PCF11 PCNX2 PCOLCE PDCD7 PDE1C PDE7B PDIA4 PDXK PEAK1 PEAR1 PELI2 PER3 PFKFB3 PFN3 PGAM1 PGCKA1 PGLYRP2 PHACTR1 PHC2 PHF19 PHKG1 PHOX2B PHRF1 PHTF1 PI15 PIAS1 PIGO PIGR PIK3CD PINX1 PITPNA PITPNM2 PKD1L2 PKIA PLCB2 PLCH1 PLCXD2 PLD4 PLEKHF1 PLEKHG1 PLEKHG7 PLEKHH2 PLSCR1 PLSCR3 PLXNA2 PLXND1 PNKD PNOC POLE POLR1A POLR2B POLR2D POR POU5F1B PPIL3 PPM1A PPM1E PPM1L PPME1 PPP1CC PPP1R7 PPP2R5E PPP4R2 PPP6R1 PRAM1 PRAP1 PRDM11 PRDM8 PRDM9 PRICKLE2 PRKAG2 PRKAR2B PRKCA PRKCE PRKCH PRKD2 PRKD3 PRKRIP1 PROKR1 PROKR2 PRPH2 PRR15L PRR19 PRRG3 PRSS22 PRSS3 PRTFDC1 PRXL2B PSG6 PSMD2 PSMD5 PSPH PSRC1 PSTPIP1 PTCHD4 PTGFRN PTPN6 PTPRE PTPRG PUS10 PWP1 PXDN PYROXD2 PYY QKI QTGAL R3HCC1 R3HDM1 R3HDML RAB11FIP2 RAB11FIP4 RAB3IL1 RAB4B RAB6B RAI1 RALB RAMP1 RAPGEF1 RAPGEF2 RARA RARRES1 RASA3 RASAL3 RASD1 RASGEF1A RASSF5 RB1 RBFOX3 RBM20 RBM33 RBM47 RBMXL2 RBP1 RCBTB2 RCOR1 REEP3 REEP4 RELB REPIN1 RFFL RFT1 RGS14 RGS6 RHBDL2 RHO RHOD RHOH RILP RIMS1 RIN2 RIN3 RIOX2 RNASE3 RNASET2 RNF144A RNF166 RNF185 RNF220 RNF223 RNF43 ROBO3 ROPN1L RP1 RPA3 RPH3AL RPL14 RPL18A RPL26 RPL39L RPL5 RPL6 RPN1 RPRD2 RPRM RPS6KA1 RPS6KA2 RRAGC RSPH14 RSPO3 RSRC1 RTCB RTKN2 RTN4IP1 RTP1 RUNX1 RUNX1T1 RUSC2 RWDD2B RXRA RYBP S100A3 S100A9 S100B S100Z SACK1A SALL3 SAMD12 SAMD14 SAMHD1 SAP18 SASH1 SASH3 SATB1 SBF2 SBNO2 SBSPON SCARA5 SCD SCIMP SDHAF3 SDR42E1 SEC62 SELENOW SELPLG SEMA3A SEMA3C SEMA5B SENP5 SEPHS1 SERPINA3 SETD4 SF3B6 SFT2D2 SFT2D3 SGCD SH2D1B SH3BP5 SH3BP5L SH3GL2 SH3PXD2A SH3PXD2B SH3RF3 SHANK2 SHB SHISA7 SHKBP1 SIAH3 SIGLEC1 SIGLEC7 SIK2 SIK3 SIPA1L1 SIX5 SKI SKP2 SLAIN2 SLAMF6 SLAMF7 SLAMF8 SLC10A6 SLC12A7 SLC12A8 SLC16A1 SLC16A4 SLC17A7 SLC17A8 SLC22A17 SLC22A8 SLC25A18 SLC25A32 SLC27A3 SLC2A5 SLC35F3 SLC38A11 SLC38A12 SLC39A2 SLC40A1 SLC43A3 SLC45A1 SLC67A1 SLC6A5 SLC7A11 SLC8A1 SLC8A2 SLC9A1 SLC9A2 SLC9A3 SLITRK1 SLURP1 SLX4 SLX9 SMAD7 SMIM24 SMPD3 SNAI2 SNAP47 SNRPE SNTG2 SNX2 SNX29 SNX31 SNX32 SNX4 SNX8 SOD3 SORBS2 SORL1 SOSTDC1 SOX5 SOX7 SPAG6 SPATA17 SPATS1 SPATS2 SPDYE1 SPIN1 SPRED2 SPTBN1 SPTBN4 SPTLC3 SRF SRRD SRRM1 SRSF2 SRSF3 SSR3 SSTR3 ST6GALNAC2 ST8SIA4 STBD1 STC2 STK17A STK24 STK32C STK38 STK40 STMN2 STN1 STON1 STX5 STX6 STXBP4 STYXL1 SUCLA2 SUFU SUGP1 SULT1B1 SUMF1 SUMO3 SUN1 SVIL SWSAP1 SYCE1 SYDE1 SYNDIG1 SYNGAP1 SYNJ2 SYTL1 SYTL3 TACC1 TAF15 TAF2 TAFA2 TAMALIN TAOK2 TAS2R40 TASOR TBC1D1 TBC1D14 TBC1D16 TBC1D4 TBCD TBPL1 TCN1 TDRD9 TEAD2 TEKTL1 TENM2 TENM4 TERT TET1 TFAP2E TG TGFB1 TGFB2 TGFBI TGFBR3 THBS2 THBS4 THNSL1 THOP1 THRSP TIMM9 TIMP4 TINAG TIPE2 TK1 TLCD3B TLE5 TM4SF1 TMC1 TMCC3 TMCO1 TMED2 TMEM109 TMEM132D TMEM140 TMEM144 TMEM156 TMEM18 TMEM181 TMEM182 TMEM184A TMEM187 TMEM255B TMEM263 TMEM72 TMEM91 TMLHE TMPRSS5 TMTC1 TNFRSF19 TNFSF4 TNFSF8 TNP1 TNS1 TNS3 TNXB TOB2 TOLLIP TOP1MT TOR1A TP53AIP1 TPCN2 TPRA1 TRABD TRABD2A TRAF3IP3 TREML2 TRERF1 TRH TRIM2 TRIM26 TRIM31 TRIM38 TRIM40 TRIM61 TRIM62 TRIM74 TRIO TRMO TRPC1 TRPM1 TRPV2 TSBP1 TSC1 TSFM TSGA13 TSNARE1 TSPAN1 TSPAN16 TSPYL5 TTC22 TTC3 TTC7A TTF2 TTLL1 TTLL10 TTLL5 TTLL7 TTLL8 TTPA TTR TUBGCP2 TUBGCP3 TULP1 TWIST1 TXNDC8 TXNIP UBALD2 UBL4A UCP2 ULK2 ULK4 UNC119B USP21 USP31 USP38 USP42 UST UTP3 VAMP8 VANGL2 VAV3 VCAN VENTX VOPP1 VPS26C VPS37B VPS53 VTI1A VWA3A VWA3B VWCE VWDE WAS WBP1L WDFY4 WDR19 WDR5B WDR64 WDR70 WDR72 WDR86 WFIKKN2 WHAMM WNK2 WNT11 WNT5B WSB2 WWC3 WWOX XKR6 XRN2 YBX3 YIF1A YIPF1 YJEFN3 YWHAE ZBED4 ZBTB2 ZBTB46 ZBTB47 ZBTB7B ZC3H12A ZDHHC1 ZFAND3 ZFP36L1 ZFP36L2 ZFP37 ZFPM1 ZFPM2 ZFR ZFYVE28 ZHX2 ZMIZ1 ZNF106 ZNF124 ZNF142 ZNF143 ZNF185 ZNF212 ZNF215 ZNF251 ZNF253 ZNF274 ZNF3 ZNF350 ZNF365 ZNF366 ZNF385D ZNF423 ZNF43 ZNF431 ZNF487 ZNF513 ZNF516 ZNF518B ZNF536 ZNF541 ZNF592 ZNF593 ZNF597 ZNF606 ZNF668 ZNF696 ZNF709 ZNF710 ZNF714 ZNF718 ZNF746 ZNF783 ZNF827 ZNF875 ZNRF2 ZSCAN1 ZSCAN10
Column: Table_3.xlsx-Table_S3-Gene
Caption: the genome-wide DNA methylation studies are summarized in Table 2 and further described in **Supplementary Table 3**  Click here for additional data file

Genes (139): ASCL1 ASCL2 ATF2 ATOH1 BACH1 BATF3 BMAL1 BPTF CLOCK E2F1 E2F3 E2F4 E2F6 E2F7 EGR1 EGR2 EGR4 EHF ELF1 ELF2 ELF3 ELF5 ELK1 ELK3 ELK4 EPAS1 ERG ETS1 ETS2 ETV1 ETV2 ETV4 ETV5 ETV6 ETV7 FEV FLI1 FOS FOSB FOSL1 FOSL2 FOXD3 FOXF1 FOXG1 FOXJ2 FOXJ3 FOXK1 FOXM1 FOXO1 FOXO3 FOXP1 FOXP2 FUBP1 GABPA GATA3 HEY1 HIF1A HMGA1 HSF1 ID4 IRF1 IRF2 IRF3 IRF4 IRF8 JUN JUND KLF1 KLF15 KLF16 KLF3 KLF4 KLF5 KLF6 LYL1 MAX MAZ MEF2A MEF2B MEF2C MEF2D MITF MLX MYCN MYF6 MYOD1 MYOG NFAT5 NFE2 NFYB NR3C1 OLIG2 OSR2 PATZ1 PITX2 PRDM1 PRDM6 PROX1 PTF1A PURA RBPJ RFX1 RUNX1 RUNX2 RUNX3 SALL4 SMAD3 SOX10 SOX2 SP1 SP2 SP3 SP4 SPDEF SPI1 SPIB SPIC STAT1 STAT2 STAT3 STAT4 TAF1 TAL1 TBX15 TBX21 TCF12 TCF4 TEF TFAP4 TFDP1 TFE3 USF2 VEZF1 WT1 XBP1 ZEB1 ZFP28 ZFX ZIM3
Column: Table_7.xlsx-AME-TF; Table_7.xlsx-Common-AME
Caption: TF motifs significantly enriched within sequences of DNA centered on DMRs (see Methods and **Supplementary Table 7**)  Click here for additional data file

Genes (226): AFF1 AFF4 AIRE ATF2 ATF4 ATXN1 BATF3 BCL6 BCOR BHLHE40 BMI1 BRCA1 BRD8 CBFA2T2 CBFB CBL CBX5 CDKN2B CDX2 CEBPA CEBPE CIITA COMMD3-BMI1 CREB1 CREBBP CREM CTNNB1 CYLD DDIT3 DLX1 DMRT1 E2F5 EBF1 ELF1 ELK1 EP300 ERG ETS1 ETS2 ETV3 ETV4 ETV5 EZH2 FHL2 FOS FOSB FOSL1 FOXA1 FOXC1 FOXC2 FOXE1 FOXH1 FOXO1 FOXO4 FOXO6 FOXP3 GABPA GABPB1 GATA1 GATA2 GATA3 GATA6 GFI1 GLI1 GLI2 GPS2 GRHL2 HDAC1 HDAC11 HDAC2 HDAC3 HDAC4 HDAC5 HDAC6 HELZ2 HIF1A HMGA1 HMGB1 HOXA10 HOXA3 HOXA9 HOXB4 HOXD10 HOXD3 HTT ID1 ID2 ID3 IKZF1 IKZF2 IKZF3 IRF1 IRF2 IRF3 IRF4 IRF6 IRF8 JUN JUNB KDM3A KHDRBS1 KLF11 KLF15 KLF2 KMT2A LDB1 LMO2 MAFB MAZ MBD1 MECOM MED1 MED13 MED14 MED26 MITF MLX MRTFA MRTFB MSC MSGN1 MYB MYC MZF1 NCOR2 NEUROG3 NFATC2 NFIL3 NFIX NFKB1 NFKBIA NFYA NKX2-1 NKX3-1 NONO NOSTRIN NOTCH1 NOTCH4 NPM1 PAX5 PAX7 PBX1 PBX3 PCGF2 PIAS1 PIAS3 POU2F2 PRDM1 PRDM16 PRDM5 PTF1A PURA PURB RBM14 RBPJ REL RELA RELB RFXAP RNF2 RUNX1 RUNX1T1 RUNX2 RUNX3 RYBP SATB1 SATB2 SHOX2 SIRT1 SIX1 SIX4 SKI SKIL SMAD3 SMAD4 SMAD7 SMARCA2 SMARCA5 SMARCD3 SNAI1 SOX11 SOX2 SOX4 SOX5 SOX9 SP1 SP110 SP3 SPDEF SPI1 SRA1 SREBF1 SRF SS18 STAT1 STAT2 STAT3 STAT4 STAT6 TAF3 TAL1 TARDBP TBP TBXT TCF7 TCF7L1 TCF7L2 TEAD2 TEAD4 THRAP3 TP53 TP63 TRIM33 TWIST1 USF2 VDR WT1 YAP1 ZBTB16 ZEB1 ZFPM1 ZIC3 ZMIZ1 ZNF423 ZNF521 ZSCAN1
Column: Table_7.xlsx-IPA-Upstream_Regulator; Table_7.xlsx-Common-IPA
Caption: TF motifs significantly enriched within sequences of DNA centered on DMRs (see Methods and **Supplementary Table 7**)  Click here for additional data file

Genes (47): ATF2 BATF3 ELF1 ELK1 ERG ETS1 ETS2 ETV4 ETV5 FOS FOSB FOSL1 FOXO1 GABPA GATA3 HIF1A HMGA1 IRF1 IRF2 IRF3 IRF4 IRF8 JUN KLF15 MAZ MITF MLX PRDM1 PTF1A PURA RUNX1 RUNX2 RUNX3 SMAD3 SOX2 SP1 SP3 SPDEF SPI1 STAT1 STAT2 STAT3 STAT4 TAL1 USF2 WT1 ZEB1
Column: Table_7.xlsx-Common-Common
Caption: TF motifs significantly enriched within sequences of DNA centered on DMRs (see Methods and **Supplementary Table 7**)  Click here for additional data file

Genes (7): ELF1 ETS1 IRF8 RUNX1 RUNX2 SMAD3 SPI1
Column: Table_7.xlsx-Common-Common_with_DNA_methylation_change
Caption: TF motifs significantly enriched within sequences of DNA centered on DMRs (see Methods and **Supplementary Table 7**)  Click here for additional data file

Paper: PMC8288106 (part 2 of 2)
